Source: Rummagene, which extracts columns of genes from supplementary tables. Genes are given as human symbols even where the study used another organism, and not in the table's order.

Genes (812): LGALS16, TGIF2LY, SPIN4, GLUD2, ZNF534, PRDM9, OR52N5, C14orf132, MUC17, LGALS9C, RRP7A, CEACAM21, LDHAL6A, SPDYE3, CHMP1B, FOXD4L4, USP17L25, CALML5, ZNF705D, ANKRD30B, BTN2A2, OR5H6, ZNF136, AGAP5, TRIM64B, CT47A4, GPHRB, SFN, RFPL1, RBMXL1, RAB40AL, RUMY3, HSFY2, TUBA3E, NOMO1, RUMY2, PRAMEF7, SSX5, DCAF8L1, RBMXL2, OR56B1, ZNF442, CLEC18B, FAM25G, FAM9B, ZNF616, PF4, USP17L11, FTHL17, ZNF440, CEACAM7, PRKACG, DAZ4, OR4C46, ZNF836, NAA11, USP17L10, POTEB, DNAJB7, POTEJ, IGLL1, PRR23D2, FAM47A, OR52E8, ZNF549, ZNF44, C22orf42, ZNF626, ZNF766, MYEOV, POTEG, TRIM73, PSG8, C19orf84, GOLGA6B, FAM90A1, CSHL1, GYPB, RFPL2, MUC19, ZNF273, ZNF257, AQP7B, SPDYE4, CT47A5, ULBP2, SMR3A, NPIPB8, KIF4B, ARHGEF35, NOTCH2NLA, GTF2H2, PTMA, USP51, FCGR3B, SMPD4, ACTR3C, TRIM49C, TP53TG3B, GOLGA6L9, XAGE2, LGALS13, GRAPL, POM121, PNMA6A, POTEB2, ZNF700, SPANXA2, PTTG2, REG1A, TP53AIP1, OR2T34, USP17L26, ZNF490, USP17L18, USP17L13, HMHB1, SLC2A14, CYP3A5, ERVFRD-1, CDY2A, HIGD2B, ANXA8, ZNG1C, ZNF431, PAGE2B, MAS1L, SPDYE1, ZNF491, TBL1Y, SPAG11A, TRIM49, PPBP, RAB6C, IGFL3, C10orf95, HDGFL1, CHRFAM7A, PARP4, ZNF730, GOLGA8M, ZNF195, ZNF845, ZNF705A, CDRT15, CDY2B, CGB8, ZNF676, SERF1B, UBQLN2, OR6C70, NUTM2A, KRTAP23-1, GOLGA6L2, ZNF721, CSNK2A3, CGB2, CXCL5, RPL39L, CT47A11, TSPY3, OR2M2, ZNF716, CEACAM4, ZNF778, ANKRD18A, TP53TG3D, RAMACL, SLC35G4, CAPNS2, DDI1, RFPL3, C5orf52, NPIPB6, GAGE12D, NPIPA2, HNRNPCL1, SULT1A3, XAGE1A, OR6B3, ZNF563, ZNF680, PRR23D1, DAZ2, OR2M3, YY1AP1, ZNF486, USP17L12, ATXN3L, MT1B, USP27X, VHLL, CSAG1, OR7G1, KHDC1L, MUCL1, KRTAP12-1, GAGE12G, TSPY10, PRAMEF2, POTEF, GGTLC2, GOLGA8J, DEFA3, CHST5, LACRT, NCBP2L, PAGE1, FAM25A, LPA, FAM86B1, OR5J2, ZSCAN5C, SLX1B, HUS1B, CT47A10, ZNF799, ERVW-1, CSTF2T, ARMS2, HNRNPA1L3, KRTAP9-4, PABIR1, OR2T12, GAB4, ZNF880, SEPHS2, CCZ1B, HNRNPA1L2, SFTPA2, DEFB107A, SLC22A24, PPP4R3C, POMZP3, OR4F17, ZNF99, POTED, DDX53, MBD3L5, SCGB2A2, ZNF107, ZNF564, DEFB105B, ZNF776, DHFR2, RBMY1J, ZNG1F, PRR13, ZNF28, KRTAP19-4, RGPD3, OR2T27, OR2H1, GOLGA8K, SPANXA1, CDY1B, ZNF708, PRPS1L1, TFDP3, KRTAP10-1, UQCRHL, SPANXC, SSX2, FAM133A, GNG5B, GPR42, NUTM2D, OR7A17, OR4F5, GGTLC1, SPATA31D1, ZNF487, MUC12, PSG1, CYP3A7, CTAG1B, YY2, CCDC74A, EIF5AL1, TCP10L, TMSB15B, CST1, ZNF675, LGALS14, PRR20D, ZNF717, RBMY1B, TSPY8, USP17L22, NPIPA5, MCTS2, ZNF678, HCAR3, HTN3, ATAD3C, FOXD4L1, HEPN1, FKBP1C, GOLGA8T, NPIPB13, USP17L29, CSH1, RASA4, SMIM34, BTN3A2, RHD, XKR3, ACSM4, USP17L24, H3-5, MBD3L3, NUDT4B, SLC25A52, ZNF765, ANKRD30BL, NUTM2B, ZNF100, BPY2, ZNF90, TCAF2, RPL10L, PDZK1, ZNF43, DEFB131A, PDHA2, ZNF705B, LRRC37A2, RUMY4, ZNF525, ZNF441, ZNF492, FOXD4L5, PGA3, PRH2, PPIAL4A, LRRC37B, KRTAP20-3, ZNF682, AMY1B, ZNF736, SLC25A2, ZNF732, LIMS3, CCDC144A, CGB7, CT47A12, KCNJ18, UGT2A3, DCAF4L1, TP53TG3, MUC22, PPP3R2, NLGN4Y, DNAJB8, SPDYE2, ANKRD18B, BOLA2, DDX11, ZNF69, TRIM64C, DPY19L2, POU5F2, TSPY2, KIR2DL1, METTL2B, GAGE12E, POLR2J2, TBC1D3G, SCGB1D4, ZNF223, ANKRD62, RLN1, NBPF3, ZNF439, RBMY1D, MKRN3, FAHD2B, FDCSP, GOLGA8N, NPIPA3, KRTAP4-7, TRIM49B, WASHC2C, BOD1L2, DEFA5, SAGE1, FAM86B2, MAP1LC3B2, ZNF729, TNFRSF10C, FUT3, APOBEC3B, RFPL4AL1, NPIPB2, ZNF98, FAM90A26, PRM2, PCBP1, MBD3L2, ZNF841, DAZ1, GSTT2B, RGPD8, OR4K17, NKAPL, SRSF8, GOLGA8A, TSPAN11, ZNF320, KRTAP4-16, STEAP1B, ZNF91, CLC, SPANXN1, TUBA3C, PSG4, ZNF737, ZNF557, OR4F3, CT47A3, USP17L27, ZNF600, DUX4, CFC1, OR4N4, SULT1A4, SSX1, PRSS3, KRTAP9-7, KRTAP22-2, ARL17B, TENT5D, ZNF586, FAM47C, TRIM43, OR2M5, GAGE12F, AGAP9, TAF7, ZNF480, XCL2, RABL2A, CT47A9, TRIM51, TAF1L, TPTE2, KRTAP19-8, TSPY4, AGAP6, TMA7B, OCM, TRIM74, PCDHB11, TP53TG3C, ZNF610, OR2G3, LYZL2, ZNF578, SMCP, NBPF4, TPSAB1, ZNF587, OR7A5, CT47A8, ZNF267, MPHOSPH10, USP17L28, OR52J3, CDC42EP5, OR10C1, SCGB2B2, OR52E2, ACSM2B, OR11H1, GAGE12C, GK2, GAGE10, HLA-F, CD52, LGALS9B, NUTM2G, SPANXB1, MS4A6E, USP17L21, ATP5MGL, KIF2B, NPIPA7, MRGPRX4, CT47A6, PPP1R2B, B3GNT6, DAZ3, NPIPB4, KRTAP4-3, EID3, RPL36AL, CYP2C8, NAT1, ZNF814, TMEM14B, CFHR4, BTN3A1, TUBB8, TMEM14C, GOLGA8G, BTN3A3, PRAMEF4, ZNF669, GSPT2, OPN1MW2, RBMY1E, ZNF823, PAGE3, FAM9A, CGB5, NACA2, OR4C5, DEFB104A, SLC35G5, HNRNPH2, CALML3, XAGE5, SCGB3A1, FRG2C, PRR23E, PRR20E, FOXR2, CTAGE9, KLF14, PVRIG, BPY2B, PABPC3, RHOXF2B, ZNG1B, TRIM48, ACSM6, GMCL2, MPC1L, ZNF253, KLHL9, ZNF93, LRRC37A, FAM47B, FOLH1, ZNF85, PRR20A, OR3A3, STATH, MBD3L4, LCE6A, SLC35G3, OPRPN, ZNF506, LRRC37A3, ZNF679, KRTAP20-4, ZNF552, C7orf33, OR4M2B, CDC50B, ANKRD36C, GH1, FRG2B, OR1G1, ABHD16B, USP17L19, CCDC74B, GOLGA8Q, KRTAP21-3, NPIPB11, SUMO4, KIR2DL3, ZNF724, XAGE1B, ANP32D, DEFB108B, C12orf71, SPANXN4, GOLGA6D, MT1H, OR4C12, UGT2B28, CNTNAP3B, GAGE1, DEFB103A, MICB, CCT8L2, SPDYE2B, CYP3A43, RBMXL3, DEFB130A, GOLGA8H, PGAM4, ZNF726, HMGN4, CST2, TBC1D26, KRABD5, ZNF443, ZNF302, FAM153A, GAGE12J, OR4F21, NBPF6, TKTL2, ZNF222, TIMM23, ZSCAN5B, NPIPB9, USP17L15, ZNF433, RGPD4, DEFA6, USP17L2, RAP2B, CST4, TUBB8B, UBE2L5, NPIPA8, ZNF83, MAGEA1, KRTAP10-3, SETSIP, PGA5, HPR, FBLL1, CYP3A4, POU5F1B, NPIPB12, ZNF705G, ANKRD36, POTEI, ZNF528, ZNF681, ZNF611, PCDH11Y, HNRNPF, GOLGA8R, ZNF92, ZNF337, SPANXN5, MAGEC1, CT47A7, FTMT, OTUD6A, GLYATL1, NPIPB15, FPR3, NPIPB5, UGT2B11, PRR4, UGT2B10, RRAGA, DEFB106A, PLGLB1, WASHC2A, USP17L20, ANKRD30A, POTEC, GPHRA, ROPN1B, MAGEA2B, PAPOLB, C1QTNF9, KRTAP10-6, TRIM4, GYPE, SMR3B, PSG5, RPEL1, CGB3, CYP4F11, FAM9C, USP17L30, SPACA5B, NSUN5, EBLN2, ZNF37A, CR1L, NPAP1, PSG3, LDHAL6B, GOLGA6C, ZNF254, ORM2, DEFB4A, USP17L5, STH, ATAD3B, OR11H12, FRG2, ZNF530, LCE3C, SLFN12L, TUBA3D, CSNK1A1L, KRTAP2-2, APOBEC3A, CLEC18A, ZNF138, CTAGE1, TRAM1L1, RGPD2, POTEH, ZCCHC13, AKR1C4, RNF113B, ACTBL2, GOLGA8S, TIGD1, GAGE2A, TRAPPC2B, NUTM2E, GOLGA8F, WDR5B, TMEM185B, AZGP1, AGAP4, POTEE, SPATA31A6, TPD52L3, LCE3B, NPIPA6, MAGEA3, SMN2, BPY2C, OR2A4, OR2A42, PAGE2, EIF2S3B, OR4A15, OR5AC2, GAGE12H, POTEM, MCEE, KRTAP9-9, PRR20C, RANBP6, NPIPB7, RGL4, MT1G, PGK2, ZNF430, GOLGA6L4, APOBEC3D, CBLL2, ZNF625, PPIAL4G, KRTAP4-8, IL9R, SSX7, PRR20B, GOLGA6A, ZNF714, RASA4B, GOLGA8O, ZNF429, ZNF479, ZNF813, UGT2B17, LIMS4, CKMT1A, RGPD1, TEKT4, SPANXD, CDY1, ZNF124, CYP2A13, ZNF519, DRICH1, GK3, DCD, CETN1, OR14C36, USP17L17, EIF3C, OR4A5, TBC1D28, BECN2, EVPLL, OXCT2, PYDC2, ZNG1E, PLPP6, ZNF101, OR4C13, NANOGP8, NUTM2F, COX7B2, NXT1, ATP6V1E2, NBPF20, GOLGA8B, RSPH10B2, MZT2A, NBPF15, PRH1, SSX3, MUC7, RGPD6, RFPL4A, IFNA16, USP6, KRTAP22-1, PLGLB2, NPIPA1, RBMY1F, ZNF141, CDRT15L2, TVP23B, FBXW10, CFHR3
Column: Supplemental_Table_S5.xlsx-Sheet1-S5_Burden_of_deleterious_variants_between_new_genes_and_parental_gene

Genes (1283): ATP6V0A2, DOK7, GRIA2, NPAP1, EZH2, GPR161, B4GALT7, PRPF31, BBS2, AP1S2, BPTF, PRKACB, SSX1, SMARCB1, PARK7, GALT, ODAD1, FGFR2, LIPE, OCRL, GNRH1, SPEN, TYMS, TTC21A, TEX14, LETM1, DDX3Y, CYP17A1, SNRNP200, NKX2-5, FLG, CFAP410, WDR37, UBE2A, FIGLA, FIG4, ZMYM2, SMARCC2, H1-4, NDUFB11, PRPF3, CFAP300, VEGFC, CAVIN1, XRCC4, HIBCH, PBX1, PEX13, IFT88, CYP11B1, GPC4, POLG2, PEX3, CUL7, PIK3C2A, ARID2, DNAH10, BBS1, CDKN2A, RAD51C, CDC14A, POF1B, HBA2, PYCR1, LHCGR, ZNF699, RAD51, BRF1, MTM1, ESR2, ODAD3, NF1, PSMD12, RP1L1, LMNA, NKAP, NBN, DGCR2, DNAJC6, MMP23B, RP9, WDR35, RIN2, CLIP2, TBC1D20, LUZP1, PLAU, SLC25A24, FEZF1, F13B, BCL7B, AFF4, DNAH7, DACT1, CRX, THOC2, MAP3K1, POLE, ARX, PRKN, DYRK1A, CT55, DNHD1, KDM6A, PRPF4, FANCM, ORC6, AMH, PRKACA, KIF7, ADARB1, SRCAP, IRF5, PRKACG, MDFIC, RIPPLY2, TXNDC15, WNT5A, BICC1, CPLX1, KAT6A, ZNF408, SLC18A3, BMP2, IER3IP1, EIF2B4, NPHP3, GHR, WNT7A, INPPL1, SLX4, DICER1, PAICS, IL17F, SLC25A13, BICRA, KEAP1, ITGA2B, ALG8, PALB2, FBN1, IDH3A, NPHP1, CKAP2L, ADGRG2, FGFRL1, RCBTB1, GJA1, COQ2, CDY2A, PDE6D, RDH12, SCAPER, POLA1, BMP15, ATAD3A, MOGS, AR, THSD1, TUBB, TCF4, CATIP, AIRE, ACTB, REEP6, BRCA1, ABL1, HYLS1, MKRN3, C4A, BBS5, XYLT2, HEXB, FXR1, DRC4, DYNC2I2, UFD1, STRC, FAM111A, RBMY1A1, RAF1, HPS5, FGG, EBP, PRPH2, GATA6, AKR1C2, BBS12, F8, SPEF2, GATA4, VPS37D, HSD17B3, INSL3, RECQL4, GUCA1B, LONP1, FGF17, GRIN2B, HJV, POLR1D, ZMYND10, SCLT1, EHMT1, USP9Y, TP63, UBR1, DNALI1, MYH9, BDNF, RTL1, NOTCH2, ZEB2, MKKS, MEN1, ADNP, RGR, SCYL2, TMEM237, CFAP251, PDPN, TARS1, GPC3, CUL4B, HLA-DRB1, WDR62, LEP, TMEM216, TFR2, BAZ1B, ZSWIM7, CCDC34, KCNU1, ERCC2, SETD1A, MTOR, SOX9, JMJD1C, NSMF, TOPORS, KMT2E, VAMP7, ATR, RFC2, SOX3, YY1, ANAPC7, CCDC39, TSR2, SOX18, NUMA1, HTRA2, TCF12, CC2D2A, NR0B1, PDHA2, PTCH1, ATP6V1E1, SKI, NR3C1, NME8, DRC2, PHIP, FLNB, SLC7A14, MINPP1, FBXW7, RFWD3, USB1, FANCL, EIF4H, BUB1B, KCNJ6, MED13L, STRA6, IL23R, IFT172, RYR1, MSTO1, PDGFB, FREM2, MAP2K2, CFAP69, COL4A1, UBE4B, TMEM231, HPRT1, XPC, IL1RAPL1, DNAAF6, WIPF1, BRD4, DNAJB11, DAZ1, LARGE1, MID1, SLC25A10, PPP1R15B, DMXL2, HNRNPK, PLIN1, CHRNG, NDP, GRB10, PINK1, CCDC22, KMT2A, FOXL2, MAPRE2, HPSE2, SATB2, RNF212, TFAP2A, STAT5B, SPRED2, PHKA2, PNPLA6, CHRM3, TASP1, KIF21A, FANCF, DAZ4, INVS, TERB2, TTC8, DNAH5, STK11, RRAS2, RNF113A, USP8, PRKCD, PDE6A, ARCN1, CFAP65, SEPTIN12, TMEM270, RSPH3, SLC34A2, KLRC4, PROKR2, FTO, TEX15, PMM2, TAC3, DNAI2, MYOD1, STS, SMARCAL1, DAZ3, PRMT7, CASZ1, ODAD2, DPF2, SNRPN, DNAJB13, TNRC6B, TDRD9, NPM1, GJB4, RTTN, GTF2IRD2, CHEK2, UBAC2, AEBP1, BEST1, SYNE1, TSPY1, BAP1, SERPINE1, DHX38, BMP4, ARMC5, IL17RD, CCNO, H4C9, OTX2, RNF135, AGA, APC2, ACTG2, KDM1A, JAM3, MRPS28, CEP19, BMP6, DNMT3A, HBA1, PIGS, ZFPM2, DPH2, RAD21, NANOS1, IGBP1, CHST14, DLL3, GATA1, SAG, DCC, CCR6, ATM, NHP2, RLBP1, POR, CCDC141, TEKT3, KDR, PEX16, CHD4, HARS2, FAM149B1, SIM1, CPLANE1, C2CD3, ATN1, DIAPH2, SRD5A2, PKD2, TXNRD2, OCA2, GAS2L2, MAPK1, STXBP1, SMAD4, POLR1C, COMT, CCN2, DRC1, PAX7, DMPK, IRX5, FANCD2, EIF5A, CYB5A, PKD1, OTUD5, CDC42, CHD7, RSPO2, LFNG, EED, RAB3GAP1, DDB2, CCBE1, KDM6B, GK, DHH, NPHP4, RIT1, CHP1, RAPSN, HSFY1, ZMYND15, NUP107, IRF6, FOS, CEP112, PEX10, PRPS1, RIPK4, FANCA, SCP2, LAS1L, TCTN2, PORCN, ZFHX4, DNM2, CDH2, ABCD4, ODAD4, ADAT3, RPGRIP1, HSF2BP, NR5A1, NNT, SYCP3, KIAA0753, NXN, SPRY4, ROBO1, CFAP221, POMT1, DNAH1, WRAP53, SOX10, NF2, DHDDS, VPS13B, BRCA2, RARB, MCM9, RAB3GAP2, SOS1, GSC, ALDH1A2, PRPF6, CIDEC, MC2R, NR2E3, PCSK1, SOX11, SIX6, HNF1B, MSH5, PRIM1, GNRHR, IKZF1, NFIB, MUSK, MOV10L1, EP300, PIGA, ZNF513, BRIP1, CFAP70, AIP, LZTFL1, MTMR14, CAMK2A, GTF2I, KPNA7, MPLKIP, F7, CBX2, KDSR, TERB1, XPA, TRMT10A, PHACTR1, SMOC1, ZSWIM6, USP48, PEX1, FMR1, WDPCP, POLD1, FGB, GGPS1, CTCF, IFT140, TCTN3, TWIST1, DNAL1, MCIDAS, BBIP1, CLRN1, WNT3, OFD1, FGA, HESX1, GPC6, HUWE1, EYS, GJC2, NRL, TTI2, MDM2, DGCR6, SLC37A4, SOX4, MAP3K7, TCOF1, ARMC2, PIK3CA, GLI1, SOS2, SPIDR, MYRF, EVC2, PSMB8, PEX5, B4GAT1, PIEZO1, PEX19, PLAGL1, CNGA1, BIN1, DPYSL5, CRPPA, EXT2, FLT4, HERC2, AKAP3, GJA5, CDKN1B, FANCE, BUD23, MEGF8, PROM1, CCDC28B, TSHB, DNAH8, TBL1X, ACTA2, SUZ12, CTNS, CLPP, DTNBP1, HAMP, WDR11, CCDC174, UCHL1, RREB1, DMRT3, TBCK, SLC35D1, TBX3, LMNB2, CDH23, ANKRD11, GATA5, KLHL15, AARS2, SMARCE1, BBS9, MCM8, CDCA7, PSMC1, DNAAF1, DYNC2I1, FSIP2, MAF, IL17RA, RP2, OTUD6B, KAT5, TBX1, RPE65, STAG1, STEAP3, FKTN, TTC5, SPINK2, HSPG2, METTL27, AKT1, RPL10L, NDNF, FOXJ1, CFAP74, TPR, LARP7, DNAH9, FAT4, MAP2K1, DZIP1, LMNB1, DNAAF3, CD96, TEX11, C14orf39, NABP1, WWOX, CLCN3, ARL6, SUFU, MYL11, RERE, BCL10, H4C5, EDEM3, LZTR1, NALCN, CATSPER2, RARA, CILK1, ZPR1, ARHGEF18, LARS2, NAF1, OGT, PHKG2, NSD1, COG5, GMNN, CEP152, POMT2, STT3B, FDFT1, ROR2, DHODH, IMPG2, HFM1, LHX1, CAV1, IFT74, NBEAL2, TMEM70, BPY2, PRORP, PIGL, NHLH2, CITED2, SEMA3A, ABCD1, BMPR1B, G6PC3, MOS, GALK1, SLC40A1, ANKLE2, AXL, UBAP1, RSPH1, PEX2, AHI1, FGD1, EIF2B1, SNCA, HS2ST1, EBF3, SLFN14, TUBA1A, SEC24C, CA4, FUZ, TACR3, NOTCH3, CDKN2C, SETD5, FBXO43, ATP6V1A, MASP1, CBL, ELN, PIGG, TERT, VPS50, DAZ2, NSUN2, COL3A1, EIF2S3, BLM, EFNB1, PROP1, FLRT3, TUB, NOBOX, COLEC10, TRRAP, RASGRP1, DDX3X, STAT3, FANCC, VPS13C, AK7, TAF6, F2, AGPAT2, SEMA3E, COLEC11, TGDS, ANAPC1, H6PD, F5, DPAGT1, WDR19, ZBTB16, POLR3H, ALMS1, ORC4, FBLN1, ALDH18A1, DNAH11, CCDC32, KDM3B, VWF, FGF10, TBCE, KLHL10, PPP1R12A, CLCN4, PHF8, CARS1, CFAP47, FZD2, HMGA2, AGK, GRIP1, TULP1, GP6, ERCC6, BTG4, MERTK, LRIG2, PANX1, DIAPH1, ESR1, NONO, AARS1, ASXL3, AUTS2, CPE, SPECC1L, F13A1, KDM5B, DVL1, UQCC2, RBP3, MRAS, TUBB8, GLI3, SLC39A4, SMO, FOCAD, VAC14, KDM5C, PTDSS1, ATP7B, BBS10, GDF1, DPP9, DDX6, ANTXR1, DNAAF19, MRAP, DNAH17, CFAP45, BRAF, ARL2BP, TRAF7, TRPM3, TTC29, FANCG, SIAH1, AGGF1, BRDT, CFAP91, BCOR, PLAG1, CFAP43, CISD2, TRIP4, WNT4, CDKN1A, RSPO1, KANSL1, SACS, DDX59, DVL3, TBCD, FANCB, ATRX, GBA2, ABCA4, MAK, STAR, SHOC2, DNAAF2, FGFR3, KIT, ARVCF, TINF2, TBL1XR1, ADAMTS3, NUP88, CEP120, TBL2, LRAT, GFM2, POU1F1, PEX12, NEK10, GTF2H5, PACS2, RAC3, ERCC1, ROM1, HGSNAT, ZMPSTE24, CTC1, NAA10, KLHL7, CNBP, SMC3, HDAC4, SHOC1, NEK2, FANCI, NKX2-6, SRY, LEPR, CEP164, UBA1, FAM161A, PRLR, GTF2E2, LRRC56, NIPBL, HIRA, PARN, FSCN2, SMS, RASA2, VCY, UBR7, DUSP6, KRAS, LSS, SALL1, RASGRP2, TTR, KISS1, HRAS, LHB, CTDP1, USH2A, SUN5, DNAJC19, KMT2D, ANOS1, HNRNPH1, CSPP1, SOHLH1, DNAAF5, KIAA1549, POLR1B, SMC1A, CREBBP, SGPL1, PROK2, RAB18, ESCO2, STK36, POMGNT1, PTPRF, HS6ST1, TWNK, SYCE1, SIN3A, PIGN, CFAP418, SOST, MYH3, FRAS1, CYP19A1, KCNQ1, GALC, SEC23A, IDH3B, PEX26, MAGEL2, SYCP2, BNC1, NME5, CACNA1G, RORA, CNGB1, NFIX, MADD, POMK, NIN, JAG1, MYMK, MCM3AP, SETD2, CDKN1C, PTEN, HYDIN, THOC6, ALG12, RPGR, POMGNT2, GATA3, GP1BB, STAG3, MSH4, MYH11, RSPH4A, DNAJC21, POC1A, FASLG, WNT7B, B9D2, F10, CAMSAP1, VANGL1, CEP290, XRCC2, CTBP1, CYP11A1, DYNC2H1, TOE1, RBMX, RTN2, ARID1A, PCARE, SMARCA4, NDUFB7, FIP1L1, MBD5, PMFBP1, DIS3L2, MAMLD1, ARID1B, FKRP, WAS, PTPN11, MBTPS2, TBX22, MAD2L2, PPARG, ANK1, USP7, NDN, RSPH9, PRKCZ, CDC45, PDE6G, IGF2, USP26, STAC3, FLI1, HPS4, PEX14, SLC26A2, SMCHD1, SDCCAG8, SPAG17, BLOC1S3, SLC26A8, ERAP1, GLI2, STT3A, PHKB, FARS2, WEE2, TAF4B, DMRT1, DCAF17, CFAP298, LMX1B, GDF9, GBA1, ALG9, SYNJ1, TRAF3IP2, DAG1, PEX6, PQBP1, HOXD13, RAC1, ERCC5, GMPPB, TRIP13, PIEZO2, SMARCA2, CASP10, POLR3K, CFTR, CDON, PODXL, TIAM1, PRDM13, IRF2BP2, PATL2, PNLDC1, ZMIZ1, HFE, AHR, BBS4, MCFD2, CDY1, TMEM94, LRRK2, MECP2, PHF6, CDHR1, MYF6, DTYMK, MEIOB, PPP1CB, CDK8, IQCB1, MECOM, GP1BA, COL25A1, CLEC7A, IFNGR1, PHGDH, TKT, PAPSS2, DBH, CWC27, RHO, ASH1L, CLP1, KDM5D, LMBR1, MYLK, PRKAR1A, GP9, SAMD9, F11, ZDHHC9, B9D1, PAX2, CATSPER1, FOXA2, RPL10, LMOD1, TCTN1, TNFRSF1A, SLC29A3, DGCR8, TRIM32, SRA1, ERCC8, CERKL, B3GLCT, TPM2, CDC6, PTCH2, DNAAF11, GJB3, ITGA8, DLX4, TTC12, GDF6, CLDN2, IFT54, MESP2, CDT1, TP53, RNF216, KMT5B, WFS1, CLIC2, CRB1, SOX2, ALX4, HSD3B2, CDC73, BRCC3, PRDM16, BSCL2, TLR4, M1AP, AMHR2, MED12, ARNT2, GTF2IRD1, RBM10, YARS1, DNAJC30, PLVAP, AGBL5, RPS4Y2, WRN, RRAS, IFT80, WT1, MEFV, MKS1, IRF4, GABRD, PDE4D, STAT4, LIMK1, FLNA, LIG4, GLE1, PACS1, SEMA4A, DHX37, GANAB, MCTP2, HLA-B, NSD2, OPHN1, AKR1C4, GNAS, GUCY1A1, ITGB3, SLC19A2, LHX4, DNAAF4, NRAS, CFAP58, IFT27, MRPS22, FKBP6, IL17RC, DSE, KAT6B, DHCR7, NCF1, HDAC8, PAX6, SPATA7, GPR101, MED11, EMG1, MCM5, EIF2B2, PSMC3IP, B4GALNT1, GCNA, CDH11, ERCC3, VPS35L, TMEM107, EIF2B3, FSHR, GNB2, DNM1L, ORC1, UPF3B, NELFA, PDE11A, KIZ, PPFIBP1, DLK1, RP1, COX7B, ALKBH8, RAB23, DNAI1, IL10, FGFR1, HNRNPR, IL12A, FAS, NEDD4L, ESS2, TSPYL1, LMAN1, FSHB, PML, RPGRIP1L, HCCS, ODC1, CDC42BPB, PDE6B, HSD17B4, TOGARAM1, B3GALNT2, PEX11B, EVC, KISS1R, PRPF8, HES7, ANGPT2, SETBP1, POU3F3, STUB1, SMARCD1, MLXIPL, TMEM67, ALG5, HBB, RTEL1, EWSR1, CCDC40, RXYLT1, SLC16A2, KCNAB2, IMPDH1, ERAL1, GRIA3, STX1A, FGF8, NOP10, BBS7, ERCC4, TWIST2, AKT2, SPAG1, UBE2T, PRCD, DNAH2, ARL3, COG1, DKC1, POLR3A, POLG, BRWD3, IMPG1, DYNC2LI1, ZBTB20, CDKN2B, CCR1, BLOC1S5, RLIM
Column: Supplemental_Table_S11.xlsx-Sheet1-S11_Reproductive_system_related_disease_genes

Genes (80): KLHL15, AP1S2, RNF113A, OCRL, NONO, PQBP1, STS, NDP, PIGA, GK, MECP2, SSX1, ADGRG2, OGT, RPL10, KDM5C, CCDC22, GATA1, EBP, MED12, OTUD5, TBX22, RBMX, UPF3B, KDM6A, HUWE1, MBTPS2, RPGR, CLDN2, UBE2A, DDX3X, RLIM, MAMLD1, FLNA, NDUFB11, SLC16A2, COX7B, TEX11, FANCB, PRPS1, RBM10, OFD1, CFAP47, LAS1L, NKAP, EIF2S3, MID1, HCCS, ARX, DKC1, IGBP1, SMS, USP26, PHF8, BRCC3, UBA1, NAA10, OPHN1, CLCN4, FGD1, GRIA3, GPC4, CUL4B, RP2, IL1RAPL1, CLIC2, POLA1, PHF6, GCNA, MTM1, ZDHHC9, PORCN, GPC3, THOC2, TSR2, DNAAF6, BRWD3, HPRT1, EFNB1, CT55
Column: Supplemental_Table_S12.xlsx-Sheet1-Unnamed_3

Paper: PMC11960464
